Paper: PMC10011749
Gene lists read by software from the paper's tables and supplementary files (Rummagene). Names were converted to human gene symbols, whatever the organism studied; row order is not kept.

Column: mmc6.xlsx-Figure_2-Fig_2b_Average_expression_of_marker_genes_in_each_T_cell_subcluster
Caption: Source data
Genes (28): BCL11B, CCR7, CD27, CD28, CX3CR1, CXCR3, FOXP3, GZMA, GZMB, GZMH, GZMK, HAVCR2, IKZF1, IKZF2, IL2RA, IL6R, KLRB1, LEF1, NCR3, NKG7, PPBP, PRF1, S1PR5, SELL, SLC4A10, TBX21, TCF7, ZBTB16

Column: mmc6.xlsx-Figure_3-Fig_3d_Differentially_expressed_genes_between_CD8_GZMB_and_CD8_GZMH_Partial_raw_data_Log2FC_1
Caption: Source data
Genes (39): AOAH, CCL3, CD160, CD247, CD300A, CD5, CD6, CD7, CD8B, CLIC3, COTL1, CTBP2, DDIT4, FCGR3A, GNLY, GTF3C1, HIPK2, IKZF2, IL2RB, IL7R, KLRB1, KLRC2, KLRF1, LYN, LYST, MAF, METRNL, NCOR2, NCR3, PTGDR, RIN3, SIT1, STARD3NL, SYNGR1, THEMIS, TIGIT, TXK, TYROBP, VAV3

Column: mmc6.xlsx-Supplementary_Fig_5-Supplementary_Fig_5a_The_differentially_expressed_genes_in_CD161-CD8_TEMRA_cells_Partial_raw_data_Log2FC_1
Caption: Source data
Genes (54): AIF1, ANXA5, CCZ1B, CMC1, CXCR4, DCX, DDX60, EIF2AK2, EPSTI1, FKBP5, GZMK, HELZ2, HERC5, HERC6, HLA-DRA, HLA-DRB1, HSH2D, IFI27, IFI44, IFI44L, IFI6, IFIT1, IFIT3, IFIT5, IFITM3, IL7R, IRF7, ISG15, LAIR2, LDLR, LGALS9, LPAR6, LY6E, MFHAS1, MX1, OAS1, OAS2, OAS3, PALM2AKAP2, PARP9, PDE3B, PFKP, PLEC, PLSCR1, RSAD2, S100A8, S100A9, SELL, SIRAL2, SQLE, TIGIT, TYMP, USP18, XAF1

Column: mmc1.docx-2-Unnamed_0
Caption: Supplementary Tables S1–S3
Genes (13): EPSTI1, IFI27, IFI44, IFI44L, IFIT1, LAIR2, LGALS9, MX1, OAS3, RSAD2, SIRAL2, USP18, XAF1
